Paper: PMC7897818
Source: Rummagene, which extracts columns of genes from supplementary tables. Genes are given as human symbols even where the study used another organism, and not in the table's order.

Column: sj-xlsx-5-tct-10.1177_1533033821990064.xlsx-unicox-infor-sig-ID
Caption: Supplemental Material, sj-xlsx-5-tct-10.1177_1533033821990064 - Identification of HCG18 and MCM3AP-AS1 That Associate With Bone Metastasis, Poor Prognosis and Increased Abundance of M2 Macrophage Infiltration in Prostate Cancer  Click here for additional data file
Genes (73): ACP3, ACYP1, AURKA, BUB1B, C7, CCNB2, CCT5, CDC25A, CDC6, CDCA3, CDK1, CDKN3, CENPU, CEP55, CKS2, CPE, CYTH2, DES, DLGAP5, DONSON, DTL, ECT2, EED, ENTREP1, EZH2, FBXO5, FOXM1, GINS2, H2AZ1, HBEGF, HJURP, HMGB2, HNRNPAB, HSPE1, ITPKB, KIF11, KIF20A, KIF2C, KIF4A, KIFC1, KLK3, KNTC1, KPNA2, MAD2L1, MCM2, MCM4, MCM6, MCM7, MELK, MEST, MTHFD2, NINJ1, NUSAP1, PAGE4, PNN, RACGAP1, RAD51AP1, RRM2, SHMT2, SHQ1, SMC2, SMC4, SPAG5, SPDL1, SRPX, SRSF7, TACC3, TPX2, TTK, TYMS, VWA1, WNT5B, ZWINT

Column: sj-xlsx-3-tct-10.1177_1533033821990064.xlsx-cor1-0_4-mRNA
Caption: Supplemental Material, sj-xlsx-3-tct-10.1177_1533033821990064 - Identification of HCG18 and MCM3AP-AS1 That Associate With Bone Metastasis, Poor Prognosis and Increased Abundance of M2 Macrophage Infiltration in Prostate Cancer  Click here for additional data file
Genes (444): ABCC4, ACAD8, ACKR3, ACO2, ACOT1, ACP3, ACSL1, ACTA2, ACTG2, ACYP1, ADAM9, ADAMTS5, ADCY1, AGBL5, AKAP7, ALDH1A3, AMD1, ANG, ANPEP, ANXA3, APOE, APOF, ARCN1, ASAH1, ASPM, ASTN2, ATF3, AURKA, AZGP1, AZI2, BAZ1B, BCAS1, BEX4, BGLAP, BGN, BOLA2B, BTD, BUB1, BUB1B, C1orf115, C1orf116, C7, CANT1, CCN1, CCNB1, CCNB2, CCPG1, CCT6A, CD151, CD302, CD84, CD99, CDC20, CDC25C, CDC50B, CDC6, CDCA3, CDH2, CDH22, CDK1, CDKN3, CENPA, CENPE, CENPM, CENPU, CEP43, CEP55, CERT1, CHMP4A, CHORDC1, CHRDL1, CHRM3, CILK1, CIRBP, CKS2, CLPP, CNIH4, CNN1, CNP, CNPY3, COL1A2, COL3A1, COL5A1, COL5A2, CORO1C, CPE, CSF1R, CSGALNACT1, CSNK1E, CSRP1, CTBS, CTSH, CTSK, CTSO, CUX2, CYCS, CYP39A1, CYP3A5, CYTH2, DAP, DDX39A, DEAF1, DES, DGLUCY, DHCR24, DHRS3, DHRS7, DHX38, DIXDC1, DLGAP5, DLX5, DONSON, DPF2, DPP3, DPP4, DPYSL2, DTL, DTX4, EAF2, ECHDC2, EID1, EIF5, ELAPOR1, ELOVL5, ELP5, ENPEP, ENPP4, ENTPD4, ENTREP1, EPHX2, ERCC6L, ESPL1, ESRRG, EVI2A, EZH2, F3, FAAH, FAM174B, FBLN1, FBXL7, FBXO5, FERMT1, FEV, FGFR2, FMOD, FOS, FOSB, FOXM1, FOXO1, FUCA1, G3BP1, GALNT7, GDF15, GHR, GINS1, GINS2, GLB1L2, GMDS, GMPR, GNL3L, GOLM1, GREB1, GSTT2, GTF3C1, H1-2, H2AZ1, HACD1, HBEGF, HDLBP, HERPUD1, HGD, HJURP, HLA-C, HLA-E, HLA-F, HLA-G, HMGB2, HNRNPAB, HPN, HSP90B1, HSPA5, HSPB8, HSPBP1, HSPE1, HSPH1, HTRA2, HYOU1, IDI1, IFT56, IL1R1, ING1, ING4, IQGAP2, IRF9, IRX4, ITFG1, ITGA10, ITM2B, ITPKB, IVD, JADE3, JUN, KBTBD11, KCNN4, KIAA0319L, KIF11, KIF13B, KIF14, KIF15, KIF20A, KIF2C, KIF4A, KIF5C, KIFC1, KIZ, KLF15, KLF5, KLK2, KLK3, KNTC1, KPNA2, KRT13, KRT15, KRT18, LAMA4, LAMB1, LAMB2, LAMB3, LMOD1, LPCAT3, LRRC15, LTBP2, MACO1, MAD2L1, MAFB, MANSC1, MAP4K4, MATN2, MBNL2, MBTPS1, MCM4, MCM7, MEIS2, MELK, MEST, MICA, MMP2, MMP9, MSMB, MSN, MT1E, MT1F, MT1G, MT1H, MT1M, MXRA5, MXRA8, MYBPC1, MYCBP2, MYL9, MYLK, MYO10, NAAA, NANS, NBPF10, NCAPD3, NCAPG, NCAPG2, NCKAP1, NDRG1, NEDD4L, NEDD9, NEK2, NPDC1, NPR3, NR2F1, NR4A1, NR4A2, NUDT4, NUMA1, NUSAP1, OBSL1, OLFML2A, OLFML2B, OMD, ORC6, OSR2, PAF1, PAGE4, PAK1IP1, PALM2AKAP2, PALMD, PAMR1, PAPPA, PAPSS1, PBK, PCLAF, PCNX4, PCP4, PCSK5, PDE4B, PDE4D, PDIA3, PDZRN3, PEMT, PEX7, PHTF2, PIBF1, PLA1A, PLPP3, PMEPA1, PMM1, PNN, PNP, POLA1, PPL, PPP3CC, PRDX6, PRKAR2B, PRSS8, PSMB8, PTOV1, PTPN13, PTPRN2, PTTG1, QDPR, RAB3B, RACGAP1, RAI14, RAP1GDS1, RB1CC1, RCN3, RDH11, REEP5, RFTN1, RNASE6, RPL10L, RPRM, RRM2, RTCA, SAC3D1, SACS, SATB1, SCP2, SEC14L2, SERINC5, SERP1, SERPINE2, SEZ6L2, SGSH, SGTA, SHMT2, SIL1, SKIC8, SKP2, SLC14A1, SLC18A2, SLC30A4, SLC35A1, SLC35A3, SLC38A6, SLC44A4, SLC5A3, SLIRP, SMARCA4, SMC1A, SMC4, SMC6, SMPDL3A, SNRPG, SORBS2, SOX9, SPAG5, SPARC, SPDL1, SPEG, SPINT1, SPP1, SQOR, SRD5A1, SRSF7, SSPN, SSX1, ST6GAL1, STAG2, STAT3, STAT6, STEAP4, SYNE2, SYNE3, SYNGR2, SYNJ2BP, SYNM, SYT17, TAGLN, TAOK3, TAX1BP3, TCEA2, TCEAL2, TCF21, TECR, TENT4A, TEX264, THAP12, THBS2, THYN1, TIPARP, TMED10, TMEM222, TMEM254, TMEM87A, TMPRSS2, TOMM70, TOP2A, TPM1, TPM2, TPX2, TRIM28, TRIM29, TRIM56, TRMO, TRPM8, TRPV6, TSPAN1, TTC12, TTC38, TTK, TXNRD1, TYMS, UAP1, UBQLN2, UFL1, USP14, USP9X, VCAN, VGLL3, VIPR1, VPS52, VWA1, WLS, WNT5B, ZFP36, ZNF331, ZNF609

Column: sj-xlsx-2-tct-10.1177_1533033821990064.xlsx-common-infor-4module-Symbol
Caption: Supplemental Material, sj-xlsx-2-tct-10.1177_1533033821990064 - Identification of HCG18 and MCM3AP-AS1 That Associate With Bone Metastasis, Poor Prognosis and Increased Abundance of M2 Macrophage Infiltration in Prostate Cancer  Click here for additional data file
Genes (695): AAGAB, ABCC4, ACAD8, ACADSB, ACKR3, ACLY, ACO2, ACOT1, ACP3, ACP5, ACSL1, ACTA2, ACTG2, ACYP1, ADAM12, ADAM9, ADAMTS5, ADCY1, ADGRG6, ADH1C, AEN, AGBL5, AGR2, AGTR1, AKAP7, AKR1C3, ALDH1A3, ALDH2, ALG12, ALOX15B, AMD1, ANG, ANPEP, ANXA3, ANXA6, AOC1, APLNR, APOE, APOF, ARCN1, ARG2, ARHGEF5, ASAH1, ASPM, ASPN, ASTN2, ATAD2, ATF3, ATP2C2, ATP6AP1, ATPAF2, ATRIP, AURKA, AZGP1, AZI2, B3GAT1, BAZ1B, BCAS1, BEX4, BGLAP, BGN, BMPR1B, BOLA2B, BTD, BTG1, BUB1, BUB1B, C11orf68, C1orf115, C1orf116, C1orf21, C2orf72, C7, CANT1, CCN1, CCN2, CCNB1, CCNB2, CCPG1, CCT5, CCT6A, CD151, CD302, CD84, CD99, CDC20, CDC25A, CDC25C, CDC37, CDC50B, CDC6, CDCA3, CDH11, CDH2, CDH22, CDK1, CDKN2C, CDKN3, CENPA, CENPE, CENPM, CENPU, CEP15, CEP43, CEP55, CERT1, CHAD, CHMP4A, CHN1, CHORDC1, CHRDL1, CHRM3, CHST15, CILK1, CIRBP, CKS2, CLPB, CLPP, CLUL1, CNIH4, CNN1, CNP, CNPY3, COCH, COL11A1, COL14A1, COL15A1, COL16A1, COL1A1, COL1A2, COL3A1, COL4A2, COL5A1, COL5A2, COL6A3, COL8A2, COPZ2, CORIN, CORO1C, CPE, CPLX3, CRISPLD2, CSF1R, CSGALNACT1, CSNK1E, CSRP1, CTBS, CTSH, CTSK, CTSO, CTSV, CUX2, CX3CL1, CYB5R2, CYC1, CYCS, CYP39A1, CYP3A5, CYTH2, DACH1, DAP, DBF4, DCN, DCP2, DDX39A, DEAF1, DES, DGLUCY, DHCR24, DHRS3, DHRS7, DHX38, DIO1, DIXDC1, DLGAP5, DLX5, DMP1, DMXL1, DNM2, DONSON, DPF2, DPP3, DPP4, DPY30, DPYSL2, DTL, DTX4, DUSP1, E2F5, EAF2, ECHDC2, ECT2, EED, EGFL6, EGFR, EHF, EHHADH, EID1, EIF5, ELAPOR1, ELOVL5, ELP5, EMP1, ENPEP, ENPP2, ENPP4, ENTPD4, ENTREP1, EPB41L2, EPHX2, EPS8, ERCC6L, ERP29, ESPL1, ESRRG, EVI2A, EXOC7, EXOSC7, EZH2, F3, FAAH, FAM174B, FAP, FBLN1, FBXL7, FBXO5, FERMT1, FEV, FGFR2, FHOD3, FILIP1L, FMO3, FMOD, FNDC4, FOLR2, FOS, FOSB, FOXM1, FOXO1, FUCA1, FYN, G3BP1, G3BP2, GADD45B, GALNT7, GDF15, GEMIN4, GGH, GHR, GINS1, GINS2, GJA1, GLB1L2, GLRX, GMDS, GMPR, GMPS, GNL3L, GOLM1, GPC3, GPNMB, GPRC5C, GREB1, GSTT2, GTF3C1, GULP1, H1-2, H2AZ1, H2BC9, H3C10, HACD1, HBEGF, HDLBP, HERC6, HERPUD1, HEY1, HGD, HHAT, HIVEP1, HJURP, HLA-C, HLA-E, HLA-F, HLA-G, HMGB2, HMMR, HNRNPAB, HPN, HPS4, HSD17B6, HSP90B1, HSPA5, HSPB8, HSPBP1, HSPE1, HSPH1, HTRA1, HTRA2, HUS1, HYOU1, IBSP, IDI1, IER2, IFI6, IFT56, IGF2R, IGFBP4, IL1R1, ING1, ING4, IQGAP2, IRF9, IRX4, ITFG1, ITGA10, ITGBL1, ITM2A, ITM2B, ITPKB, IVD, JADE3, JUN, JUNB, KBTBD11, KCNJ8, KCNN2, KCNN4, KDR, KIAA0319L, KIF11, KIF13B, KIF14, KIF15, KIF20A, KIF2C, KIF4A, KIF5C, KIFC1, KIZ, KLF15, KLF5, KLHL23, KLK2, KLK3, KNTC1, KPNA2, KRT13, KRT15, KRT18, LAMA4, LAMB1, LAMB2, LAMB3, LHFPL6, LMOD1, LPCAT3, LRIG1, LRP4, LRPAP1, LRRC15, LRRN3, LSAMP, LSP1, LSR, LTBP2, LUM, MACO1, MAD2L1, MAF, MAFB, MANSC1, MAP4K4, MARK4, MATN2, MBNL2, MBTPS1, MCM2, MCM4, MCM6, MCM7, MEIS2, MELK, MEPE, MEST, MFAP5, MICA, MMP2, MMP24OS, MMP9, MPHOSPH9, MRE11, MRNIP, MRPL35, MSMB, MSN, MT1E, MT1F, MT1G, MT1H, MT1M, MTHFD2, MXRA5, MXRA8, MYBPC1, MYCBP2, MYL9, MYLK, MYO10, NAAA, NANS, NAV3, NBL1, NBPF10, NCAPD3, NCAPG, NCAPG2, NCAPH, NCKAP1, NDC80, NDRG1, NEDD4L, NEDD9, NEFH, NEK2, NELL1, NETO2, NEU1, NID1, NINJ1, NIPSNAP3B, NPDC1, NPR3, NR2F1, NR4A1, NR4A2, NRXN3, NUDT1, NUDT4, NUMA1, NUP43, NUSAP1, OBSL1, ODC1, OLFML2A, OLFML2B, OMD, ORC6, OSBPL3, OSR2, P3H2, P4HA1, P4HA2, PAF1, PAGE4, PAK1IP1, PALM2AKAP2, PALMD, PAMR1, PAPPA, PAPSS1, PBK, PCDH1, PCDH12, PCLAF, PCNA, PCNX4, PCOLCE, PCP4, PCSK5, PDE4B, PDE4D, PDGFRL, PDHA1, PDIA3, PDLIM3, PDZRN3, PEMT, PEX13, PEX7, PGAP6, PHKA1, PHTF2, PIBF1, PID1, PIK3R3, PLA1A, PLA2G4A, PLK2, PLPP3, PLS3, PMEPA1, PMM1, PNN, PNP, POLA1, POLR1D, PPL, PPP1R10, PPP3CC, PRDX6, PRIM2, PRKAR2B, PRKDC, PRSS8, PSMB8, PTH1R, PTN, PTOV1, PTPN13, PTPRM, PTPRN2, PTPRZ1, PTTG1, QDPR, RAB3B, RABGGTB, RACGAP1, RAD51AP1, RAI14, RAI2, RAMP1, RANGRF, RAP1GDS1, RB1CC1, RBM14, RCN3, RDH11, REEP5, RFTN1, RLN1, RMND5A, RNASE6, ROCK2, RPE, RPL10L, RPRM, RRM2, RTCA, S100A10, SAC3D1, SACS, SASH1, SATB1, SATB2, SC5D, SCP2, SEC14L2, SELENBP1, SERINC5, SERP1, SERPINE2, SERPINF1, SEZ6L2, SGSH, SGTA, SHMT2, SHQ1, SIL1, SIX1, SKIC8, SKP2, SLC14A1, SLC15A2, SLC18A2, SLC22A17, SLC22A3, SLC30A4, SLC35A1, SLC35A3, SLC35F2, SLC38A6, SLC39A14, SLC44A4, SLC4A4, SLC5A3, SLC6A8, SLIRP, SMARCA4, SMC1A, SMC2, SMC4, SMC6, SMPDL3A, SMS, SNAI2, SNRPG, SNX10, SORBS2, SOX9, SPAG5, SPARC, SPARCL1, SPART, SPDL1, SPEG, SPINT1, SPP1, SPRY2, SQOR, SRD5A1, SRPX, SRPX2, SRSF7, SSPN, SSX1, ST6GAL1, STAG2, STAT3, STAT6, STEAP4, SV2B, SVEP1, SYK, SYNE2, SYNE3, SYNGR2, SYNJ2BP, SYNM, SYT17, TACC3, TAGLN, TAOK3, TAX1BP3, TBC1D31, TCEA2, TCEAL2, TCF21, TDG, TECR, TENT4A, TEX264, THAP12, THBS2, THBS4, THYN1, TIPARP, TMBIM1, TMED10, TMEM106C, TMEM222, TMEM254, TMEM38B, TMEM87A, TMPRSS2, TNC, TNS3, TOMM70, TOP2A, TPM1, TPM2, TPST2, TPX2, TRIB1, TRIM28, TRIM29, TRIM56, TRIM68, TRMO, TRPM8, TRPV6, TSLIG2, TSPAN1, TSPAN8, TTC12, TTC38, TTK, TXNRD1, TYMS, UAP1, UBA1, UBQLN2, UFL1, USP14, USP9X, VAMP8, VCAM1, VCAN, VGLL3, VIM, VIPR1, VPS52, VWA1, WFDC1, WLS, WNT5B, YWHAZ, ZBTB20, ZDHHC4, ZFP36, ZNF226, ZNF331, ZNF426, ZNF609, ZNF75D, ZWINT

Column: sj-xlsx-4-tct-10.1177_1533033821990064.xlsx-miRNA-mRNA-mRNA
Caption: Supplemental Material, sj-xlsx-4-tct-10.1177_1533033821990064 - Identification of HCG18 and MCM3AP-AS1 That Associate With Bone Metastasis, Poor Prognosis and Increased Abundance of M2 Macrophage Infiltration in Prostate Cancer  Click here for additional data file
Genes (154): ACYP1, ADAM12, ADAMTS5, ATAD2, AURKA, BAZ1B, BUB1, CCNB1, CCNB2, CCT5, CCT6A, CDC25A, CDC25C, CDC37, CDC6, CDH2, CDK1, CDKN3, CENPA, CENPE, CEP43, CEP55, CHN1, CHST15, CKS2, CLPB, CNIH4, COL15A1, COL3A1, COL4A2, COL5A1, CORO1C, CYCS, DCP2, DLX5, DNM2, DPY30, DPYSL2, DTL, DTX4, E2F5, ECT2, EED, EIF5, EMP1, ENPP2, EPS8, EZH2, FBXL7, FBXO5, G3BP1, GGH, GINS1, GINS2, GJA1, GNL3L, GPNMB, HEY1, HMGB2, HMMR, HNRNPAB, HSPE1, HSPH1, HTRA1, HTRA2, IGFBP4, KCNJ8, KIF11, KIF14, KIF15, KIF20A, KIF2C, KPNA2, LUM, MAD2L1, MAFB, MAP4K4, MCM2, MCM6, MELK, MFAP5, MMP2, MPHOSPH9, MRPL35, MTHFD2, MYO10, NAV3, NBPF10, NCAPG2, NETO2, NINJ1, NRXN3, NUP43, NUSAP1, OSBPL3, PALM2AKAP2, PAPPA, PBK, PCNA, PEX13, PHKA1, PHTF2, PIK3R3, PLS3, PNN, PNP, POLA1, POLR1D, PRDX6, PRKAR2B, PRKDC, RACGAP1, RAD51AP1, RAI14, RB1CC1, RBM14, REEP5, RMND5A, ROCK2, SACS, SATB2, SERPINE2, SHMT2, SHQ1, SKP2, SLC38A6, SLC5A3, SLC6A8, SMC1A, SMC2, SMC4, SMC6, SNRPG, SNX10, SRD5A1, SRPX, SRSF7, SYNE2, TACC3, TDG, TNC, TOP2A, TPX2, TSLIG2, TTK, TXNRD1, UBA1, UBQLN2, USP9X, VAMP8, VCAN, VIM, YWHAZ, ZWINT
